Paper: PMC5507534
Gene lists read by software from the paper's tables and supplementary files (Rummagene). Names were converted to human gene symbols, whatever the organism studied; row order is not kept.

Column: pone.0180927.s002.docx-0-Unnamed_0
Caption: Genotype frequencies of each SNP and its association with necroinflammatory activity are detailed in (**S2 Table**)  Genotypic distribution of the analyzed SPNs in the overall population of CHC patients and stratified by necroinflammatory activity grade.(DOCX)  Click here for additional data file
Genes (29): OAS3 RNASEL SOCS3 APOF EIF2S1 SOCS2 IFIT2 JAK1 OAS1 PIAS2 IFNL4 SOCS1 IFNAR2 STAT2 BCL2L12 IFNAR1 CXCL10 STAT1 IFIT1 OASL IRF3 IRF9 TYK2 OAS2 PIAS1 ICAM3 PRKRA MX1 IFI44

Column: pone.0180927.s001.docx-0-Gene_symbol
Caption: The specific location of each SNP (coding/non-coding region and chromosomal position) is detailed in (**S1 Table**)  Genotyped SNPs, location and SNPs in linkage disequilibrium with an r2>0.8 in the CEU population.(DOCX)  Click here for additional data file
Genes (30): OASL BCL2L12 PIAS2 IRF9 IFIT1 PRKRA PIAS1 RNASEL IRF3 OAS1 IFIT2 APOF OAS2 STAT1 IFNAR2 OAS3 EIF2S1 IFI44 JAK1 STAT2 SOCS3 SOCS2 ICAM3 SOCS1 CXCL10 IFNAR1 IRF7 TYK2 IFNL4 MX1
